Paper: PMC7488033
Gene lists read by software from the paper's tables and supplementary files (Rummagene). Names were converted to human gene symbols, whatever the organism studied; row order is not kept.

Column: 40246_2020_Article_278.nxml--Gene
Caption: A total of 92 MD genes were identified in those five studies; however, only **3**  MD genes that appeared more than once in six studies, i.e. the current study and five previous studies [7–11]Current studyFourTAZ#SCO2MTFMTNDUFS7RRM2B#MTO1EARS2RARS2C12orf65PCFBXL4COQ4COQ7OPA1SURF1NDUFV1TMEM126BACAD9SLC25A4TRMUKARSVARS2AARS2GFM1SERAC1MFN2COX10SLC19A3#
Genes (25): TRMU, MFN2, PC, SURF1, OPA1, SERAC1, EARS2, SLC25A4, NDUFS7, RARS2, COX10, GFM1, FBXL4, VARS2, NDUFV1, COQ7, COQ4, AARS2, TMEM126B, MTO1, MTFMT, KARS1, SCO2, MTRFR, ACAD9
